Paper: PMC12779986
Source: Rummagene, which extracts columns of genes from supplementary tables. Genes are given as human symbols even where the study used another organism, and not in the table's order.

Column: 41523_2025_869_MOESM1_ESM.pdf-72-FASLG
Genes (10): GZMB CD160 PRF1 CD247 NCR1 IL2RB GNLY LIM2 PTGDR NMUR1

Column: 41523_2025_869_MOESM1_ESM.pdf-105-PIK3CD
Genes (25): HSPA5 MAP1A MARK2 MINK1 PREX1 ABL2 INSR PIK3R2 FASN SREBF1 HIF1A LYN MKI67 PAK4 HSPA1A SOX10 EGFR POU2F2 FGFR3 KRT86 PLK4 SPTB RAF1 PLIN1 BCR
